Paper: PMC5561991
Gene lists read by software from the paper's tables and supplementary files (Rummagene). Names were converted to human gene symbols, whatever the organism studied; row order is not kept.

Column: mmr-16-02-1139.nxml--A_Upregulated
Caption: identified with a threshold of P≤0.05 and a fold-change of ≥2.0 (Tables I and **II**)  mRNAs displaying significantly altered expression patterns in triple negative breast cancer samples from GSE61723mRNASKA3PRDX1DEKSMC4SYNGR2SKILRARRES1CXCL11GFPT1LRRC15C21orf91SNRPD1aDSC3MCUR1SRP9CHMLARNTL2STRAPMELKSTILNUSAP1TYMSGLYATL2HMGA1MKI67UBE2TCALURAD51AP1RGS1RBM34GPIESRP1MYBL1STK38LPRR11AMD1DSC2KIF11NDC80TMSB15ABGNMT1HECT2CCNA2S100A9LYZTMEM65CD24HORMAD1TMSB10SULF1SPP1FN1TOP2ACKS2CXCL10CXCL9LOC100507381aUBE2CaB, DownregulatedPIPAPODANKRD30AOGNDCNPIGRMUCL1EGR1AGR3IGF1CPEaLIFRSPARCL1CXCL12LEPFGF7CD36DCLK1FGF10PCDH18TSHZ2TATANKRD30BCHRDL1FREM1CCL28KITEFEMP1AGR2JAM2MMECD34PI15AREGAADACL2KCTD14TMEM144C3orf62
Genes (96): CALU S100A9 TMEM65 C3orf62 CXCL10 PCDH18 EGR1 HMGA1 CHML CPE TMEM144 MCUR1 TMSB10 EFEMP1 BMAL2 KIT MT1H SKA3 RARRES1 PI15 CHRDL1 ANKRD30A ECT2 MELK SKIL TAT STRAP OGN AMD1 PRDX1 NDC80 TSHZ2 NUSAP1 C21orf91 HORMAD1 MME BGN DSC3 UBE2C CXCL12 MUCL1 GLYATL2 GFPT1 SNRPD1 FREM1 PIGR ANKRD30B LEP FGF7 AADACL2 CD24 TMSB15A DCN DSC2 SPARCL1 KIF11 STIL JAM2 CD36 PRR11 SPP1 GPI MKI67 CCNA2 AGR3 SULF1 CCL28 LYZ SRP9 RBM34 IGF1 STK38L PIP RAD51AP1 TOP2A DEK SMC4 UBE2T RGS1 SYNGR2 FGF10 DCLK1 ESRP1 AREG APOD TYMS CKS2 CXCL9 AGR2 KCTD14 CD34 LIFR FN1 CXCL11 MYBL1 LRRC15
